Paper: PMC13782749
Gene lists read by software from the paper's tables and supplementary files (Rummagene). Names were converted to human gene symbols, whatever the organism studied; row order is not kept.

Column: v1.xml-Table_4-Genes
Genes (52): FANCM HERPUD1 MEN1 DICER1 BUB1B RTEL1 NBN ABRAXAS1 DCLRE1C CDKN2A MITF ATR RAD50 MRE11 AIP ERCC2 PDGFB RECQL4 WRN LCP1 ERCC5 CLTCL1 FH FANCD2 FANCE BLM SUFU AXIN2 PLK2 MUTYH FANCC SLC34A2 CYP21A2 CTNNA1 LIG4 NSD1 NTHL1 FAH RIPK1 XPC EXT2 ERCC3 CEP57 SDHB BCAR1 SDHA SBDS FLCN DROSHA SLX4 FANCA KRAS
